Paper: PMC11601938
Gene lists read by software from the paper's tables and supplementary files (Rummagene). Names were converted to human gene symbols, whatever the organism studied; row order is not kept.

Column: jciinsight-9-182382-s089.pdf-6-pan-RAS
Genes (5): GAPDH, HRAS, MRAS, NRAS, RIT1

Column: jciinsight-9-182382-s089.pdf-6-Unnamed_0
Genes (7): GAPDH, HRAS, KRAS, LZTR1, MRAS, NRAS, RIT1
